Paper: PMC2795925
Source: Rummagene, which extracts columns of genes from supplementary tables. Genes are given as human symbols even where the study used another organism, and not in the table's order.

Column: 1753-6561-3-S7-S28.nxml--Genes
Caption: We applied the proposed two-stage sliding-window approach to analyze the RA data set from GAW**1**  The details of non-overlapped significant windowsFAM87B, C1orf159FCRL3NXPH2CYTIPMYO1BSTAT4PTPRGGFRA3CCL27SLC28A3WDFY4GRID1LRP5hypothetical LOC116437KLF12FAM70BAKAP6STON2C16orf59TMCO7PIP4K2BSDK2WDR62MYO18B
Genes (22): WDFY4, TMEM255B, TANGO6, PIP4K2B, LRP5, GFRA3, MYO1B, AKAP6, FCRL3, GRID1, TEDC2, CYTIP, STON2, STAT4, KLF12, WDR62, PTPRG, CCL27, SDK2, SLC28A3, MYO18B, NXPH2
